Gene lists read by software from the paper's tables and supplementary files (Rummagene). Names were converted to human gene symbols, whatever the organism studied; row order is not kept.

Genes (5): TNF IL10 IL2 IL6 IL4
Column: fimmu-14-1125658.nxml--Unnamed_0
Caption: available for further analysis: IL-1β, IL-2, IL-4, IL-6, IL-8, IL-10, IFN-γ and TNFα (see **Table 1**)  Standardized mean differences of cytokine levels in serum upon H. pylori infectioncytokineIL-1βIL-2IL-4IL-6IL-8IL-10IFN-γTNF-a

Paper: PMC10050690
